Source: Rummagene, which extracts columns of genes from supplementary tables. Genes are given as human symbols even where the study used another organism, and not in the table's order.

Genes (17): AKR1B1, AR, CASP3, CCND1, FLT1, IKBKB, KDR, MMP2, MMP9, NFE2L2, NQO1, NR3C1, PTGS1, PTGS2, RELA, TNF, VEGFA
Column: DataSheet2.pdf-0-Gene

Genes (17): ABCC8, ACVR1, ADORA1, AKT1, CFTR, CREB1, ENPP1, GAPDH, GSK3B, HK1, IGF1R, MAPK3, PIK3CA, PRKAB1, PRKAR1A, PRMT1, TLR7
Column: DataSheet2.pdf-0-Gene_1

Genes (17): ACE2, CD38, EDNRA, HK2, HLA-A, HMGCR, HPRT1, HSPA1A, HSPA5, KDM4C, KLK1, MAPK1, PRKCD, REN, SLC15A1, SLC22A6, TH
Column: DataSheet2.pdf-0-Gene_2

Genes (17): APRT, BMP7, GC, GCK, GSR, IGF1, JAK2, MET, NOS2, PCK1, PGF, PLAU, REG1A, SOD2, SORD, STAT1, TGFB2
Column: DataSheet2.pdf-0-Gene_3

Genes (19): ABCA1, ADRB2, AGXT, BCHE, COL4A4, DPP4, FN1, HSD11B2, IL1B, IL6, LPL, LTA4H, MMP1, NOS1, SLCO1B3, SRC, TGFB1, TIMP2, VDR
Column: DataSheet2.pdf-1-TIMP1

Genes (19): ACE, ACP1, AGTR2, CYP19A1, F2, FGF2, HBA1, HBB, HSP90AA1, HTR2A, IL2, MME, PTPN1, PTPN11, RAC1, SHBG, STAT3, TGM2, TLR9
Column: DataSheet2.pdf-1-HRAS

Genes (19): BDKRB1, CCR5, CTSB, ESR1, ESR2, FABP1, GCG, MPO, NLRP3, NOS3, NOX4, NR1H2, PPARA, PPARG, PTPN2, RBP4, SELP, SLC5A1, XDH
Column: DataSheet2.pdf-1-HTR1A

Genes (19): AKT2, ALB, APOA2, CAT, CES1, CFB, CYP2C8, CYP2C9, G6PD, HGF, HMOX1, INSR, LPA, MAPK14, PARP1, PIK3R1, PLG, TGFBR2, TTR
Column: DataSheet2.pdf-1-LCN2

Paper: PMC11959092
